Paper: PMC10028814
Gene lists read by software from the paper's tables and supplementary files (Rummagene). Names were converted to human gene symbols, whatever the organism studied; row order is not kept.

Column: media-1.xlsx-Sheet1-antibody
Caption: buffer (PB, eBiosciences) for at least 30min at room temperature. Primary antibodies were diluted (**Table 1**)  Table 1. Antibodies and dilutions used for immunofluorescent staining
Genes (8): BHLHE40 CD44 KRT14 MITF PMEL SOX10 TUBB3 TYR

Column: media-4.xlsx-Sheet1-S3_NCC2
Caption: the top 100 most significantly differentially expressed were used as the cluster’s transcriptional signature (**Table 4**)  Table 4. Cluster transcriptional signature used for module scoring
Genes (97): ADGRG1 ADM AK4 ALDOA ALDOC ANKRD37 ARLN ARRDC3 ATRAID BHLHE40 BNIP3 BNIP3L BTG1 C1orf54 CCNG2 CIB1 CIRBP COL11A1 COXFA4L2 DCXR DDIT4 DDX41 DPF1 DRAXIN DUSP15 EFNA3 EIF4A2 EMD ENO1 ENO2 ERO1A ESPN ETFB FAM162A FKBP4 GAPDH GBE1 GPI GUK1 H1-0 H3-3B HES7 HK2 HMGB2 IGFBP2 INSIG2 KDM3A LDHA MAD2L2 MIF MTFP1 NAMPT NEU1 NPC2 NUDT16 NXPH4 P4HA1 P4HA2 PCLO PDE4C PDK1 PDK3 PFKFB4 PGAM1 PGK1 PKM PLCD1 POLR2H PPDPF PRDX6 PRELP RAB3A RNF181 RRAGD SEC61G SLC16A3 SLC29A1 SLC2A1 SLC2A3 SLC3A2 SLC44A2 SPAG4 STC1 STC2 TET1 TMEM45A TPI1 TRPM4 TSC22D4 TUBB2B TXNIP UNC119 VAMP2 VIM VKORC1 WDR54 WSB1

Column: media-4.xlsx-Sheet1-S3_NCC3
Caption: the top 100 most significantly differentially expressed were used as the cluster’s transcriptional signature (**Table 4**)  Table 4. Cluster transcriptional signature used for module scoring
Genes (98): ABL2 ACP5 ANXA2 ANXA5 AP1S2 APOE ARHGDIA ARPC2 ATF3 ATP1A1 ATP5F1B ATP5MK ATP6V0B ATP6V0C ATP6V1D ATP6V1G1 BIK CALM1 CAPN3 CAV1 CAV2 CAVIN3 CCN2 CD63 CDKN1A CLIC1 COX6A1 COX7A2 CTSC CYSTM1 DCT DUSP10 ECM1 EIF1 EMP3 FABP5 FTH1 GADD45A GADD45B GPNMB HMG20B IRS2 KLF6 LMNA LRPAP1 LYPD1 MAFB MFSD12 MGAT1 MID1 MITF MLANA MLLT11 MYC MYL12A MYL6 NPL NRP2 NSG1 PAX3 PCDH7 PDLIM3 PFN1 PHACTR1 PHLDA1 PHLDA2 PMEL POMP PSAP PSMA7 PTHLH RAB32 RAB38 RAB5C RAB7A RCAN1 S100A10 S100A11 SDCBP SH3BGRL3 SNAI2 SNCA SOCS6 SQSTM1 STX3 TMSB10 TMSB4X TNFRSF12A TUBA1C TUBB2A TUBB3 TUBB4A UBL3 UPP1 VAT1 VGF VIM ZC3H13

Column: media-4.xlsx-Sheet1-S4_NCC2
Caption: the top 100 most significantly differentially expressed were used as the cluster’s transcriptional signature (**Table 4**)  Table 4. Cluster transcriptional signature used for module scoring
Genes (98): ACTG1 ADD3 ALDH1A1 APLP1 ARL6IP5 ARPC1B BGN BMP7 BSG C1QTNF4 CAV1 CBLN1 CD74 COL12A1 COL26A1 COL2A1 COL9A1 COL9A2 COL9A3 CPE CRIP1 CST3 CUEDC2 CXCR4 DACH1 DHCR7 EGR2 ETV4 GAPDH GCNT1 GJB1 GJC3 GPX4 GSN HAPLN1 HAS2 HEY2 HMGA2 HMGN1 ID3 IGFBP2 ISYNA1 ITPR3 KIRREL2 KLK6 LEF1 LGALS1 LITAF LMO3 LRRN3 LSR LTBP4 MAOB MEF2C MEST MGLL MIA MMP2 MSTN NET1 NKX2-5 NOVA1 NR2F2 OC90 OCIAD2 ODC1 PCBP4 PGD PLD3 PLEKHA4 PLEKHB1 PLS3 POMC POSTN PRDX2 PRSS33 PTN RARRES2 RASL11B RCN1 RCN2 RGS10 RXRG S100A10 SERPINE2 SERPINF1 SMOC1 SPP1 TFAP2B TM7SF2 TMSB4X TPD52L1 TSN WFIKKN1 XPNPEP1 YWHAQ ZEB2 ZFP36L2

Column: media-4.xlsx-Sheet1-T1_Mel
Caption: the top 100 most significantly differentially expressed were used as the cluster’s transcriptional signature (**Table 4**)  Table 4. Cluster transcriptional signature used for module scoring
Genes (97): ACSL3 ADAM10 AIF1L AKAP12 ANXA5 APOC1 APOE ARLN ARRDC4 ASAH1 ATP6AP1 BCAN BHLHE41 BLOC1S1 BNIP3 C21orf91 CAPG CD68 CHST9 CLU COL18A1 CST3 CTNNB1 CTSB DAB2 DCT DENND2A DUSP23 EIF4A2 EMP1 FADS1 FCRLA FSTL1 GABARAPL2 GCHFR GSTP1 GYPC HTRA3 IDH1 IFI16 ISYNA1 ITM2B IVNS1ABP LUM MAGEH1 MET MIMS2 MITF MLANA MYH10 NARS2 NDUFA5 NIPSNAP2 NME4 NMRK2 NREP ODC1 OSBPL8 PAEP PIK3R3 PLEKHA5 PLP1 PMEL PSIP1 PSMB10 PTGDS PTGES PTP4A1 PTTG1IP RAB13 RAB38 RBP1 RGCC RXRG SELENOP SEMA5A SERPINB9 SERPINE2 SERPINF1 SMIM1 SMIM30 SPP1 SPTBN1 ST6GALNAC2 STMN1 TAX1BP1 TBC1D7 TM7SF2 TMSB4X TRPM1 TTC3 UBL3 UCHL1 UGCG UQCRB VAMP8 ZNF106

Column: media-4.xlsx-Sheet1-T2_Mel
Caption: the top 100 most significantly differentially expressed were used as the cluster’s transcriptional signature (**Table 4**)  Table 4. Cluster transcriptional signature used for module scoring
Genes (92): ACTB ADISSP ADRM1 AHNAK ANXA2 ATOX1 BOP1 BRI3 CALR CCDC85B CD44 CDKN1A CFL1 CRELD2 DDX21 DDX39A DUSP4 EIF3J EIF5A FTL FXYD5 GIPC1 HERPUD1 HES1 HMG20B HMOX1 HNRNPM HSPA5 HSPA8 IFITM3 JPT1 LGALS1 LGALS3 LMNA LRRC59 MANF MAP2K2 MFSD12 MMP17 MRPS12 MTDH MYC MYDGF NEFL NHP2 NME1 NMT1 NOP16 NPAS1 NPM3 NQO1 OSGIN1 PCMT1 PDIA4 PGP PHLDA2 POLR2L PPP1R14B PTMS RAN RNF145 RPL22L1 RPL35 RPL36A RPL37 RPL37A RPL38 RPLP2 RPS21 RPS26 RPS27 RPS29 RPSA RPSA2 S100B SDF2L1 SERP1 SLC7A8 SLIRP SNRPB SRM SRSF2 TOMM40 TOMM7 TSPO TUBA1B TUBB3 TUBB4B TUBB6 UBE2M UBE2S ZNF593
